Gene lists read by software from the paper's tables and supplementary files (Rummagene). Names were converted to human gene symbols, whatever the organism studied; row order is not kept.

Genes (14): BRD4, IGF1R, IL1B, KLF15, MAP4K4, MYC, NUPR1, PML, PTPN1, PTPRJ, SLC29A1, TGM2, TNF, TP53
Column: v1.xml-Table_I-Upstream_Regulator

Genes (14): CCL17, E2F7, GADD45A, GADD45B, HLA-F, IKBKE, LTB, NFKBIZ, NOP14, PEA15, PPIF, SFTPA1, SOCS1, ZC3H12A
Column: v1.xml-Table_II-Gene_ID

Genes (31): ACAT1, ASS1, CD274, CD48, CTSB, DBI, DDB2, DHFR, DNPH1, FADS2, FLNA, GADD45A, GADD45B, GBP2, GH1, HLA-B, HLA-E, ITM2B, LAMB3, MAT2A, NOLC1, PHB1, PLA1A, PNO1, POLR1B, POLR2G, RIOX2, RRM2B, RUVBL1, SERPINE2, SGK1
Column: v1.xml-Table_III-Gene_ID

Paper: PMC5045243
